Paper: PMC3248613
Source: Rummagene, which extracts columns of genes from supplementary tables. Genes are given as human symbols even where the study used another organism, and not in the table's order.

Column: v1.xml-Table_3-Cytokine; v1.xml-Table_4-Cytokine
Genes (7): IL10, IL13, IL2, IL4, IL5, IL6, VEGFA
